Paper: PMC11669715 (part 1 of 2)
Source: Rummagene, which extracts columns of genes from supplementary tables. Genes are given as human symbols even where the study used another organism, and not in the table's order.

Column: Table1.xlsx-RecurrentvsPrimary_deg_all-gene_id
Genes (1318): AAGAB AARS2 ABAT ABCC10 ABCF1 ABCG4 ABHD10 ABLIM2 ABRAXAS1 ABTB2 ABTB3 ACAD8 ACAT2 ACP4 ACSS1 ACVR1 ACY3 ADAM22 ADAM23 ADAMTS7 ADAT1 ADCYAP1R1 ADD2 ADGRA1 ADGRB1 ADGRG2 ADRA2C ADRB2 AGBL1 AGPAT1 AGPAT2 AGPAT3 AGR2 AGRN AHRR AIG1 AJUBA AKAP12 AKIRIN2 AKR1B10 ALDH1A3 ALDH3B1 ALDH5A1 ALLC AMDHD1 AMIGO1 ANKRD50 ANKS1A ANO2 ANO8 AP3B2 AP3M1 APBB2 APH1A APOB APOD ARAP2 ARFGEF3 ARHGAP19 ARHGAP21 ARL6 ARMC5 ARPC1A ARX ASCL4 ASPHD2 ASPN ASPNAT ASTN2 ATF5 ATF6B ATG12 ATG9B ATP1A1 ATP1B2 ATP2A3 ATP2B2 ATP6V1G2 ATP8A1 ATXN1 ATXN2 AUH AVIL B3GAT1 B3GNT8 B9D1 BAG2 BAG6 BAK1 BANK1 BBIP1 BBS2 BCAP29 BCAT1 BCHE BCL11B BCL7A BCOR BCORL1 BEND3 BEST4 BGN BICDL1 BICRA BICRAL BKGD BLOC1S4 BLOC1S5 BLTP1 BLTP3A BLTP3B BMP8A BPGM BPIFB1 BRCA1 BRCA2 BRD2 BRD9 BRIX1 BRPF3 BRSK2 BSCL2 BTN2A1 BUB3 C10orf90 C16orf96 C1QL1 C1QL4 C1QTNF1 C1QTNF7 C1QTNF8 C1orf115 C20orf202 C2orf68 C3orf52 C4A C4BPA C4BPB C6orf132 C6orf47 C6orf62 CA12 CA13 CA7 CABLES1 CACFD1 CACNA1A CACNA1B CACNA1D CACNA1G CACNA2D3 CADM3 CADPS2 CALB2 CALHM5 CAMK2N1 CAMSAP3 CAPN14 CAPN6 CAPZA2 CARD8 CARMIL1 CARMIL2 CASKIN1 CASP5 CASP8 CATSPER3 CATSPERG CBLL1 CBLN4 CBR3 CBR4 CCDC141 CCDC160 CCDC191 CCDC192 CCDC27 CCDC34 CCDC39 CCDC8 CCDC9B CCL22 CCN1 CCNG2 CCR3 CCR5 CCSER1 CCZ1 CD177 CD1C CD2AP CD40 CD47 CD58 CD59 CDC14C CDC42EP1 CDC42SE1 CDC5L CDCA7 CDH6 CDH7 CDIN1 CDIP1 CDK20 CDKN1A CDKN2C CDYL CEACAM4 CELSR1 CELSR2 CENPE CEP15 CEP44 CEP55 CEP83 CEP85L CFAP221 CFAP418 CFAP47 CFAP68 CFH CFHR3 CFL1 CHD9NB CHEK2 CHIC1 CHL1 CHRD CHRM1 CHRM4 CHRNA4 CHSY3 CHUK CILK1 CIMIP2B CIT CLDN1 CLDN12 CLEC12A CLEC17A CLEC1B CLEC3B CLGN CLIC5 CLPTM1 CMIP CMKLR2 CMTR1 CNEP1R1 CNNM1 CNOT6 CNOT6L CNPY3 CNTFR CNTN1 CNTNAP3B COBL COG5 COL11A2 COL12A1 COL18A1 COL23A1 COL28A1 COL4A3 COL4A4 COL6A1 COL6A6 COL8A1 COL9A2 COLGALT2 COQ2 CORIN COXFA4L2 CP CPD CPNE4 CRB2 CRHR1 CROT CRYBA2 CST3 CTBP1 CTXND1 CUL2 CUL7 CUL9 CUX1 CUX2 CWC22 CXCL6 CYP4F12 CYS1 CYTIP DAPL1 DAXX DBNDD1 DBT DCBLD2 DCDC1 DCHS2 DCUN1D3 DDAH2 DDX25 DGKG DHX16 DIMT1 DIO3 DIPK1C DISP2 DKK3 DLG2 DLGAP1 DLGAP2 DLX3 DMAC1 DMTN DMWD DNAH10 DNAH6 DNAJC21 DNAJC22 DNAJC24 DNLZ DNMT3A DOCK8 DOK5 DOK6 DOK7 DPCD DPEP2 DPH6 DPP6 DPP7 DPY19L1 DR1 DRC11 DRC12 DRD5 DROSHA DUS4L DUSP18 DUSP19 DUSP2 DUSP22 DUSP26 DUSP4 DUSP8 DUSP9 DYNC2LI1 DYNLT3 E2F3 ECI2 ECRG4 EDA EDN2 EEF1AKMT2 EFEMP1 EFHD1 EFNA2 EHMT2 ELN EML1 EML6 EN2 ENOX2 ENTPD1 EPB41L4B EPHA3 EPHA4 EPHB1 EPHB6 EPPIN EPPIN-WFDC6 ERBB4 ERCC6L2 ERRFI1 ESF1 ESM1 ESRRG ESYT3 ETFRF1 ETV5 EVPL EXOSC7 EXPH5 F7 FA2H FAAP20 FAM107B FAM120A FAM124A FAM135B FAM181B FAM216A FAM3A FAM43A FAM78B FAM8A1 FAT2 FBXL22 FBXL3 FBXL4 FBXO27 FBXO30 FBXO4 FBXO46 FBXO9 FDPS FDXR FER1L6 FGF7 FGFR4 FHDC1 FHOD3 FILIP1 FKBP4 FKBPL FLNC FLOT1 FLRT1 FNBP1L FOXD3 FOXD4 FOXL2 FOXP1 FOXP4 FRMPD4 FRS3 FRY FSIP1 FST FUT7 FXYD6 FXYD7 FZD1 FZD10 FZD7 FZD9 GAK GAL GALNT12 GALNT7 GALNT8 GAREM2 GARS1 GAS6 GATA5 GATAD1 GDA GDF6 GEMIN8 GFOD2 GFRA2 GGH GIPR GJA3 GK GLB1L GLB1L3 GLRB GLT1D1 GMNN GNG11 GNMT GPC1 GPHRB GPLD1 GPNMB GPR146 GPR156 GPR162 GPR171 GPR173 GPR179 GPR27 GPR37 GPRC5C GPRIN1 GPX3 GRID1 GRID2 GRIK3 GRIP1 GRIP2 GRK2 GSAP GSC GSDME GSG1L GSTA1 GSTA4 GSTM1 GSTM2 GSTT2B GTF2H2C GTF3C2 GTPBP10 GTPBP2 H4C5 HAS1 HCST HEMK2 HEY2 HIBCH HIC2 HINT1 HIP1 HIP1R HIVEP2 HK2 HLA-A HMGCLL1 HMGN4 HMX1 HNMT HOOK1 HOXA1 HOXB2 HOXD9 HPDL HPR HPSE HROB HS3ST4 HS6ST3 HSPB7 HSPBAP1 HTATIP2 HTRA2 HYAL2 HYKK IBTK IFRD2 IFT22 IFT25 IFT38 IFT52 IFT56 IFT57 IFT80 IFTAP IGF1 IGF2BP1 IGFBP6 IGFN1 IGSF11 IGSF21 IGSF3 IGSF8 IKBKE IL18BP IL6 ILRUN IMPG2 INF2 ING2 INKA2 INPPL1 IPO11 IQUB IRF2BP1 IRX2 ISL2 ITGAL JAKMIP2 JARID2 JPH3 KALRN KANK1 KANK4 KCNA1 KCNA3 KCNA5 KCNB1 KCNE1 KCNG1 KCNH1 KCNIP1 KCNIP4 KCNJ2 KCNK13 KCNN4 KCNS3 KCNT1 KCNT2 KCTD20 KDM1B KDM7A KEL KIAA1143 KIAA1586 KIAA2012 KICS2 KIF13A KIF1A KIF26B KIF7 KIN KISS1 KIZ KLB KLHDC3 KLHDC7A KLHDC7B KLHL10 KLHL27 KLHL30 KLHL41 KLHL9 KLK7 KLRD1 KRIT1 KRT19 KRT31 KRT86 KRT9 KSR1 KXD1 L1CAM LAMB3 LATS1 LEMD2 LEMD3 LETM1 LFNG LGI1 LGR6 LHX4 LIMA1 LINGO2 LIPG LIX1 LLPH LMBRD2 LMNTD1 LMOD3 LMTK3 LOC102723475 LOC102723996 LOC102724594 LOC122513141 LOC128125822 LONRF3 LOX LPCAT3 LRGUK LRP4 LRRC3 LRRC36 LRRC39 LRRC4C LRRC74A LRRC75A LRRK1 LSP1 LURAP1 LY6G5B LY6G6C LYPD1 LYPD6B LYRM1 LZTS3 MACROD1 MAD2L1BP MAFA MAMDC4 MAML1 MAML3 MANEAL MAP1LC3C MAPK14 MAPT MARCKS MARK4 MAST4 MATK MBD4 MCF2L2 MCM3 MDC1 MDGA1 MDGA2 MED19 MEGF10 MEGF6 MEI1 METRNL METTL25 METTL27 MFAP4 MFAP5 MGAT5B MGMT MGST1 MICA MINAR1 MISP MLPH MMP24 MMUT MOB3C MOCS2 MOGS MPHOSPH8 MPZL2 MRC2 MROH9 MRPL2 MRPL42 MRPS18A MRPS33 MSI1 MSX2 MTCL1 MTRR MUC3A MYH15 MYL5 MYL9 MYO7B MYOCD MYOM1 N4BP2 NAALAD2 NABP2 NALCN NAMPT NARS2 NAT1 NATD1 NDNF NDUFA5 NELFA NFAT5 NFATC1 NFE2L2 NFKBIE NFKBIL1 NFYA NHLRC4 NIPAL3 NKAIN3 NKX2-5 NLRP2 NMNAT2 NMU NOTCH1 NOVA2 NPHP1 NPIPA9 NPTX1 NPTXR NR1H3 NRXN1 NSG1 NSRP1 NSUN2 NSUN3 NT5C3A NT5M NTAQ1 NTN3 NUDT3 NUP153 NUP155 NUP37 NXPH4 OCLN ODAD1 ODAD3 ODAD4 ONECUT2 OPLAH OPN1SW OPRL1 OSBPL1A OTOG PABIR2 PABIR3 PADI2 PAGR1 PANK1 PANX2 PARP3 PAX9 PBX2 PBXIP1 PCBP1 PCDHA10 PCDHA9 PCDHGA2 PCDHGA4 PCDHGA5 PCGF2 PCGF3 PCK2 PCSK1N PCSK6 PCSK9 PCYOX1L PDE1B PDE3A PDE4B PDE6G PDE8A PDGFA PDGFC PDK3 PDSS2 PDZD11 PDZD7 PDZK1 PDZRN3 PEG10 PERP PEX12 PEX5L PFKL PGA5 PHF1 PHF3 PHKB PHLDA1 PHLPP2 PHYHD1 PHYHIP PHYHIPL PIBF1 PIERCE2 PIGG PIGZ PIK3R3 PIK3R6 PITPNA PITPNB PITX1 PIWIL2 PKIA PLAAT5 PLCE1 PLCL1 PLD4 PLEKHA7 PLEKHD1 PLGRKT PLOD2 PLPP2 PLPP4 PLPP7 PLS1 PLXNA4 PLXNB2 PLXNB3 PM20D2 PMEL PMEPA1 PMM2 PNMA3 PNMA6A PNPLA3 PNPLA6 PNPLA8 PODNL1 POGLUT1 POLDIP3 POLH POLR3F POMT2 PON2 POP5 POPDC1 POR POT1 PPARD PPIL3 PPM1E PPP1R18 PPP1R26 PPP1R3G PPP1R9A PPP1R9B PPP2R1B PPP2R2B PPP2R2C PPP2R5D PPP6R3 PRAM1 PRDM1 PRDM16 PRDX1 PREX2 PRIM2 PRKAA2 PRKAR1B PRKCD PRKCZ PRKD1 PRKG2 PRMT3 PRMT8 PROS1 PRR18 PRRC2A PRRG3 PRRG4 PRRT3 PRSS12 PRSS16 PTBP3 PTCHD1 PTCRA PTGDR2 PTGER4 PTGIR PTK2B PTK7 PTP4A1 PTPA PTPDC1 PTPRH PTPRN2 PTPRU PWWP2B PWWP3B PYGM PYGO2 PYROXD1 QKI RAB11FIP3 RAB27B RAB32 RAB33A RAB3B RAD18 RAD51D RALGPS2 RAMP1 RANBP9 RANGAP1 RAP1GDS1 RAPGEF5 RASD1 RASGRP2 RASSF2 RASSF8 RBFOX1 RBM14 RBM38 RBM4 RCOR2 REC8 REEP2 RELL2 RELN RETN REXO2 REXO5 RFC1 RFLNB RFTN1 RGPD4 RGPD5 RGS12 RHBDL3 RHEB RHOH RIMBP2 RIMKLB RIMOC1 RIMS1 RIMS2 RMI1 RND2 RNF122 RNF157 RNF167 RNF224 RNF44 RNF5 RNF8 ROBO3 RORB RP1 RPA1 RPGRIP1L RPIA RPL7L1 RPRM RPS6KA5 RPUSD4 RREB1 RRP36 RSKR RSPO3 RSPO4 RUFY4 RUNDC3A RWDD2B RXRB SARM1 SCAF8 SCART1 SCD SCEL SCGB3A1 SCIN SCN9A SCX SCYL2 SDAD1 SDC1 SDK2 SEC14L2 SECISBP2 SEMA3D SEMA4C SENP6 SERF1B SERPINH1 SETMAR SFMBT1 SGCD SGCG SGO2 SGPP2 SH3BP4 SH3GL2 SHANK2 SHISA8 SHOX2 SHROOM2 SINHCAF SKA3 SKP1 SLC12A1 SLC12A5 SLC16A11 SLC16A3 SLC16A7 SLC16A9 SLC19A1 SLC19A3 SLC1A6 SLC22A11 SLC22A2 SLC25A10 SLC25A12 SLC25A19 SLC27A2 SLC29A4 SLC2A4 SLC30A10 SLC30A3 SLC34A2 SLC35B2 SLC35G1 SLC38A5 SLC39A2 SLC39A7 SLC45A3 SLC45A4 SLC49A3 SLC75A1 SLCO2A1 SLCO5A1 SLIT3 SLITRK4 SLITRK6 SMAP1 SMC4 SMIM10L2B SMIM11 SMIM15 SMIM47 SMIM7 SMOC2 SMPD3 SNORC SNRK SNTB2 SNX20 SNX22 SOBP SORBS2 SORCS1 SORD SOX12 SOX6 SP100 SPA17 SPAG17 SPATA31C2 SPATA6 SPATS2 SPN SPOPL SPTBN5 SPTLC3 SRF SRI SRP19 SRPK3 SSR1 SSTR1 SSTR5 SSX2IP ST3GAL1 ST3GAL6 ST6GALNAC3 ST6GALNAC6 STARD9 STEAP3 STMN1 STOML1 STPG1 STXBP1 SUB1 SUCNR1 SUFU SULT2B1 SYCE1 SYMPK SYNGAP1 SYT13 SYT14 SYT15 SYT16 SYT17 SYT9 SYTL2 TAF11 TASP1 TBC1D8B TBCC TBP TBX18 TDRD1 TENT5B TEX11 TEX9 TFEB TGFB1 TGIF2 TH THAP9 THBS2 THBS3 THY1 TIAM2 TIMMDC1 TIMP4 TINCR TIPE3 TJAP1 TK2 TLCD1 TLDC2 TLE3 TLE4 TMCC2 TMEM121 TMEM121B TMEM131L TMEM132D TMEM14A TMEM170B TMEM184A TMEM198 TMEM200B TMEM209 TMEM230 TMEM255A TMEM267 TMEM38A TMEM53 TMEM59L TMEM63B TMEM65 TMEM69 TMEM74B TMEM80 TMEM91 TMIGD3 TMPPE TMSB15A TMSB15C TNC TNFAIP2 TNFRSF10A TNFRSF13C TNFSF9 TNS3 TOGARAM2 TOP2A TOR2A TOX TPM2 TPPP TPPP3 TPRA1 TRAM2 TRAPPC3 TRERF1 TRIM26 TRIM27 TRIM36 TRIM39 TRIM46 TRIM6 TRIM67 TRIM74 TRIM9 TRMT6 TRPS1 TSPAN1 TSPAN11 TSPYL1 TTBK1 TTC12 TTC31 TTLL6 TTPAL TUBA1C TUBB2B TUBG1 TUSC2 TXLNB TXNDC5 UAP1L1 UBA5 UBE2F UBL4A UBR2 UBXN10 UEVLD UFM1 UGDH ULK1 ULK2 UNC80 UQCC5 USH1C USH1G USP16 USP31 USP47 USP6NL UTF1 VAMP3 VASP VAT1L VAX2 VCAM1 VCF2 VENTX VGLL3 VGLL4 VIPR2 VPS37D VPS52 VSIG1 VSIG2 WASHC3 WASHC4 WDFY2 WDHD1 WDR17 WDR31 WDR38 WDR46 WDR97 WFDC6 WNK3 WNT11 WNT8A XCR1 XPA XYLT1 YIPF3 ZBTB12 ZBTB22 ZC3H4 ZC3H7B ZC4H2 ZCCHC2 ZDHHC13 ZDHHC2 ZDHHC3 ZFAND3 ZFP92 ZGPAT ZKSCAN4 ZKSCAN5 ZNF18 ZNF277 ZNF287 ZNF318 ZNF322 ZNF395 ZNF423 ZNF426 ZNF451 ZNF497 ZNF517 ZNF536 ZNF563 ZNF618 ZNF639 ZNF700 ZNF709 ZNF718 ZNF846 ZNF862 ZSCAN1 ZSCAN12 ZSCAN26 ZUP1

Column: Table1.xlsx-RecurrentvsPrimary_deg_all-gene_name
Genes (1315): AAGAB AARS2 ABAT ABCC10 ABCF1 ABCG4 ABHD10 ABLIM2 ABRAXAS1 ABTB2 ABTB3 ACAD8 ACAT2 ACP4 ACSS1 ACVR1 ACY3 ADAM22 ADAM23 ADAMTS7 ADAT1 ADCYAP1R1 ADD2 ADGRA1 ADGRB1 ADGRG2 ADRA2C ADRB2 AGBL1 AGPAT1 AGPAT2 AGPAT3 AGR2 AGRN AHRR AIG1 AJUBA AKAP12 AKIRIN2 AKR1B10 ALDH1A3 ALDH3B1 ALDH5A1 ALLC AMDHD1 AMIGO1 ANKRD50 ANKS1A ANO2 ANO8 AP3B2 AP3M1 APBB2 APH1A APOB APOD ARAP2 ARFGEF3 ARHGAP19 ARHGAP21 ARL6 ARMC5 ARPC1A ARX ASCL4 ASPHD2 ASPN ASPNAT ASTN2 ATF5 ATF6B ATG12 ATG9B ATP1A1 ATP1B2 ATP2A3 ATP2B2 ATP6V1G2 ATP8A1 ATXN1 ATXN2 AUH AVIL B3GAT1 B3GNT8 B9D1 BAG2 BAG6 BAK1 BANK1 BBIP1 BBS2 BCAP29 BCAT1 BCHE BCL11B BCL7A BCOR BCORL1 BEND3 BEST4 BGN BICDL1 BICRA BICRAL BKGD BLOC1S4 BLOC1S5 BLTP1 BLTP3A BLTP3B BMP8A BPGM BPIFB1 BRCA1 BRCA2 BRD2 BRD9 BRIX1 BRPF3 BRSK2 BSCL2 BTN2A1 BUB3 C10orf90 C16orf96 C1QL1 C1QL4 C1QTNF1 C1QTNF7 C1QTNF8 C1orf115 C20orf202 C2orf68 C3orf52 C4A C4BPA C4BPB C6orf132 C6orf47 C6orf62 CA12 CA13 CA7 CABLES1 CACFD1 CACNA1A CACNA1B CACNA1D CACNA1G CACNA2D3 CADM3 CADPS2 CALB2 CALHM5 CAMK2N1 CAMSAP3 CAPN14 CAPN6 CAPZA2 CARD8 CARMIL1 CARMIL2 CASKIN1 CASP5 CASP8 CATSPER3 CATSPERG CBLL1 CBLN4 CBR3 CBR4 CCDC141 CCDC160 CCDC191 CCDC192 CCDC27 CCDC34 CCDC39 CCDC8 CCDC9B CCL22 CCN1 CCNG2 CCR3 CCR5 CCSER1 CCZ1 CD177 CD1C CD2AP CD40 CD47 CD58 CD59 CDC14C CDC42EP1 CDC42SE1 CDC5L CDCA7 CDH6 CDH7 CDIN1 CDIP1 CDK20 CDKN1A CDKN2C CDYL CEACAM4 CELSR1 CELSR2 CENPE CEP15 CEP44 CEP55 CEP83 CEP85L CFAP221 CFAP418 CFAP47 CFAP68 CFH CFHR3 CFL1 CHEK2 CHIC1 CHL1 CHRD CHRM1 CHRM4 CHRNA4 CHSY3 CHUK CILK1 CIMIP2B CIT CLDN1 CLDN12 CLEC12A CLEC17A CLEC1B CLEC3B CLGN CLIC5 CLPTM1 CMIP CMKLR2 CMTR1 CNEP1R1 CNNM1 CNOT6 CNOT6L CNPY3 CNTFR CNTN1 CNTNAP3B COBL COG5 COL11A2 COL12A1 COL18A1 COL23A1 COL28A1 COL4A3 COL4A4 COL6A1 COL6A6 COL8A1 COL9A2 COLGALT2 COQ2 CORIN COXFA4L2 CP CPD CPNE4 CRB2 CRHR1 CROT CRYBA2 CST3 CTBP1 CTXND1 CUL2 CUL7 CUL9 CUX1 CUX2 CWC22 CXCL6 CYP2B6 CYP4F12 CYS1 CYTIP DAPL1 DAXX DBNDD1 DBT DCBLD2 DCDC1 DCHS2 DCUN1D3 DDAH2 DDX25 DGKG DHX16 DIMT1 DIO3 DIPK1C DISP2 DKK3 DLG2 DLGAP1 DLGAP2 DLX3 DMAC1 DMTN DMWD DNAH10 DNAH6 DNAJC21 DNAJC22 DNAJC24 DNLZ DNMT3A DOCK8 DOK5 DOK6 DOK7 DPCD DPEP2 DPH6 DPP6 DPP7 DPY19L1 DR1 DRC11 DRC12 DRD5 DROSHA DUS4L DUSP18 DUSP19 DUSP2 DUSP22 DUSP26 DUSP4 DUSP8 DUSP9 DYNC2LI1 DYNLT3 E2F3 ECI2 ECRG4 EDA EDN2 EEF1AKMT2 EFEMP1 EFHD1 EFNA2 EHMT2 ELN EML1 EML6 EN2 ENOX2 ENTPD1 EPB41L4B EPHA3 EPHA4 EPHB1 EPHB6 EPPIN EPPIN-WFDC6 ERBB4 ERCC6L2 ERRFI1 ESF1 ESM1 ESRRG ESYT3 ETFRF1 ETV5 EVPL EXOSC7 EXPH5 F7 FA2H FAAP20 FAM107B FAM120A FAM124A FAM135B FAM181B FAM216A FAM3A FAM43A FAM78B FAM8A1 FAT2 FBXL22 FBXL3 FBXL4 FBXO27 FBXO30 FBXO4 FBXO46 FBXO9 FDPS FDXR FER1L6 FGF7 FGFR4 FHDC1 FHOD3 FILIP1 FKBP4 FKBPL FLNC FLOT1 FLRT1 FNBP1L FOXD3 FOXD4 FOXL2 FOXP1 FOXP4 FRMPD4 FRS3 FRY FSIP1 FST FUT7 FXYD6 FXYD7 FZD1 FZD10 FZD7 FZD9 GAK GAL GALNT12 GALNT13 GALNT7 GALNT8 GAREM2 GAS6 GATA5 GATAD1 GDA GDF6 GEMIN8 GFOD2 GFRA2 GGH GIPR GJA3 GK GLB1L GLB1L3 GLRB GLT1D1 GMNN GNG11 GNMT GPC1 GPHRB GPLD1 GPNMB GPR146 GPR156 GPR162 GPR171 GPR173 GPR179 GPR27 GPR37 GPRC5C GPRIN1 GPX3 GRID1 GRID2 GRIK3 GRIP1 GRIP2 GRK2 GSAP GSC GSDME GSG1L GSTA1 GSTA4 GSTM1 GSTM2 GSTT2B GTF2H2C GTF3C2 GTPBP10 GTPBP2 H4C5 HAS1 HCST HEMK2 HEY2 HIBCH HIC2 HINT1 HIP1 HIP1R HIVEP2 HK2 HLA-A HMGCLL1 HMGN4 HMX1 HNMT HOOK1 HOXA1 HOXB2 HOXD9 HPDL HPR HPSE HROB HS3ST4 HS6ST3 HSPB7 HSPBAP1 HTATIP2 HTRA2 HYAL2 HYKK IBTK IFRD2 IFT22 IFT25 IFT38 IFT52 IFT56 IFT57 IFT80 IFTAP IGF1 IGF2BP1 IGFBP6 IGFN1 IGSF11 IGSF21 IGSF3 IGSF8 IKBKE IL18BP IL6 ILRUN IMPG2 INF2 ING2 INKA2 INPPL1 IPO11 IQUB IRF2BP1 IRX2 ISL2 ITGAL JAKMIP2 JARID2 JPH3 KALRN KANK1 KANK4 KCNA1 KCNA3 KCNA5 KCNB1 KCNE1 KCNG1 KCNH1 KCNIP1 KCNIP4 KCNJ2 KCNK13 KCNN4 KCNS3 KCNT1 KCNT2 KCTD20 KDM1B KDM7A KEL KIAA1143 KIAA1586 KIAA2012 KICS2 KIF13A KIF1A KIF26B KIF7 KIN KISS1 KIZ KLB KLHDC3 KLHDC7A KLHDC7B KLHL10 KLHL27 KLHL30 KLHL41 KLHL9 KLK7 KLRD1 KRIT1 KRT19 KRT31 KRT86 KRT9 KSR1 KXD1 L1CAM LAMB3 LATS1 LEMD2 LEMD3 LETM1 LFNG LGI1 LGR6 LHX4 LIMA1 LINGO2 LIPG LIX1 LLPH LMBRD2 LMNTD1 LMOD3 LMTK3 LOC102723475 LOC102724594 LONRF3 LOX LPCAT3 LRGUK LRP4 LRRC3 LRRC36 LRRC39 LRRC4C LRRC74A LRRC75A LRRK1 LSP1 LURAP1 LY6G5B LY6G6C LYPD1 LYPD6B LYRM1 LZTS3 MACROD1 MAD2L1BP MAFA MAMDC4 MAML1 MAML3 MANEAL MAP1LC3C MAPK14 MAPT MARCKS MARK4 MAST4 MATK MBD4 MCF2L2 MCM3 MDC1 MDGA1 MDGA2 MED19 MEGF10 MEGF6 MEI1 METRNL METTL25 METTL27 MFAP4 MFAP5 MGAT5B MGMT MGST1 MICA MINAR1 MISP MLPH MMP24 MMUT MOB3C MOCS2 MOGS MPHOSPH8 MPZL2 MRC2 MROH9 MRPL2 MRPL42 MRPS18A MRPS33 MSI1 MSX2 MTCL1 MTRR MUC3A MYH15 MYL5 MYL9 MYO7B MYOCD MYOM1 N4BP2 NAALAD2 NABP2 NALCN NAMPT NARS2 NAT1 NATD1 NDNF NDUFA5 NELFA NFAT5 NFATC1 NFE2L2 NFKBIE NFKBIL1 NFYA NHLRC4 NIPAL3 NKAIN3 NKX2-5 NLRP2 NMNAT2 NMU NOTCH1 NOVA2 NPHP1 NPTX1 NPTXR NR1H3 NRXN1 NSG1 NSRP1 NSUN2 NSUN3 NT5C3A NT5M NTAQ1 NTN3 NUDT3 NUP153 NUP155 NUP37 NXPH4 OCLN ODAD1 ODAD3 ODAD4 ONECUT2 OPLAH OPN1SW OPRL1 OSBPL1A OTOG PABIR2 PABIR3 PADI2 PAGR1 PANK1 PANX2 PARP3 PAX9 PBX2 PBXIP1 PCBP1 PCDHA10 PCDHA9 PCDHGA2 PCDHGA4 PCDHGA5 PCGF2 PCGF3 PCK2 PCSK1N PCSK6 PCSK9 PCYOX1L PDE1B PDE3A PDE4B PDE6G PDE8A PDGFA PDGFC PDK3 PDSS2 PDZD11 PDZD7 PDZK1 PDZRN3 PEG10 PERP PEX12 PEX5L PFKL PGA5 PHF1 PHF3 PHKB PHLDA1 PHLPP2 PHYHD1 PHYHIP PHYHIPL PIBF1 PIERCE2 PIGG PIGZ PIK3R3 PIK3R6 PITPNA PITPNB PITX1 PIWIL2 PKIA PLAAT5 PLCE1 PLCL1 PLD4 PLEKHA7 PLEKHD1 PLGRKT PLOD2 PLPP2 PLPP4 PLPP7 PLS1 PLXNA4 PLXNB2 PLXNB3 PM20D2 PMEL PMEPA1 PMM2 PNMA3 PNMA6A PNPLA3 PNPLA6 PNPLA8 PODNL1 POGLUT1 POLDIP3 POLH POLR3F POMT2 PON2 POP5 POPDC1 POR POT1 PPARD PPIL3 PPM1E PPP1R18 PPP1R26 PPP1R3G PPP1R9A PPP1R9B PPP2R1B PPP2R2B PPP2R2C PPP2R5D PPP6R3 PRAM1 PRDM1 PRDM16 PRDX1 PREX2 PRIM2 PRKAA2 PRKAR1B PRKCD PRKCZ PRKD1 PRKG2 PRMT3 PRMT8 PROS1 PRR18 PRRC2A PRRG3 PRRG4 PRRT3 PRSS12 PRSS16 PTBP3 PTCHD1 PTCRA PTGDR2 PTGER4 PTGIR PTK2B PTK7 PTP4A1 PTPA PTPDC1 PTPRH PTPRN2 PTPRU PWWP2B PWWP3B PYGM PYGO2 PYROXD1 QKI RAB11FIP3 RAB27B RAB32 RAB33A RAB3B RAD18 RAD51D RALGPS2 RAMP1 RANBP9 RANGAP1 RAP1GDS1 RAPGEF5 RASD1 RASGRP2 RASSF2 RASSF8 RBFOX1 RBM14 RBM38 RBM4 RCOR2 REC8 REEP2 RELL2 RELN RETN REXO2 REXO5 RFC1 RFLNB RFTN1 RGPD4 RGPD5 RGS12 RHBDL3 RHEB RHOH RIMBP2 RIMKLB RIMOC1 RIMS1 RIMS2 RMI1 RND2 RNF122 RNF157 RNF167 RNF224 RNF44 RNF5 RNF8 ROBO3 RORB RP1 RPA1 RPGRIP1L RPIA RPL7L1 RPRM RPS6KA5 RPUSD4 RREB1 RRP36 RSKR RSPO3 RSPO4 RUFY4 RUNDC3A RWDD2B RXRB SARM1 SCAF8 SCART1 SCD SCEL SCGB3A1 SCIN SCN9A SCO2 SCX SCYL2 SDAD1 SDC1 SDK2 SEC14L2 SECISBP2 SEMA3D SEMA4C SENP6 SERF1B SERPINH1 SETMAR SFMBT1 SGCD SGCG SGO2 SGPP2 SH3BP4 SH3GL2 SHANK2 SHISA8 SHOX2 SHROOM2 SINHCAF SKA3 SKP1 SLC12A1 SLC12A5 SLC16A11 SLC16A3 SLC16A7 SLC16A9 SLC19A1 SLC19A3 SLC1A6 SLC22A11 SLC22A2 SLC25A10 SLC25A12 SLC25A19 SLC27A2 SLC29A4 SLC2A4 SLC30A10 SLC30A3 SLC34A2 SLC35B2 SLC35G1 SLC38A5 SLC39A2 SLC39A7 SLC45A3 SLC45A4 SLC49A3 SLC75A1 SLCO2A1 SLCO5A1 SLIT3 SLITRK4 SLITRK6 SMAP1 SMC4 SMIM10L2B SMIM11 SMIM15 SMIM7 SMOC2 SMPD3 SNORC SNRK SNTB2 SNX20 SNX22 SOBP SORBS2 SORCS1 SORD SOX12 SOX6 SP100 SPA17 SPAG17 SPATA31C2 SPATA6 SPATS2 SPN SPOPL SPTBN5 SPTLC3 SRF SRI SRP19 SRPK3 SSR1 SSTR1 SSTR5 SSX2IP ST3GAL1 ST3GAL6 ST6GALNAC3 ST6GALNAC6 STARD9 STEAP3 STMN1 STOML1 STPG1 STXBP1 SUB1 SUCNR1 SUFU SULT2B1 SYCE1 SYMPK SYNGAP1 SYT13 SYT14 SYT15 SYT16 SYT17 SYT9 SYTL2 TAF11 TASP1 TBC1D7 TBC1D8B TBCC TBP TBX18 TDRD1 TENT5B TEX11 TEX9 TFEB TGFB1 TGIF2 TH THAP9 THBS2 THBS3 THY1 TIAM2 TIMMDC1 TIMP4 TINCR TIPE3 TJAP1 TK2 TLCD1 TLDC2 TLE3 TLE4 TMCC2 TMEM121 TMEM121B TMEM131L TMEM132D TMEM14A TMEM170B TMEM184A TMEM198 TMEM200B TMEM209 TMEM230 TMEM255A TMEM267 TMEM38A TMEM53 TMEM59L TMEM63B TMEM65 TMEM69 TMEM74B TMEM80 TMEM91 TMIGD3 TMPPE TMSB15A TMSB15B TNC TNFAIP2 TNFRSF10A TNFRSF13C TNFSF9 TNS3 TOGARAM2 TOP2A TOR2A TOX TPM2 TPPP TPPP3 TPRA1 TRAM2 TRAPPC3 TRERF1 TRIM26 TRIM27 TRIM36 TRIM39 TRIM46 TRIM6 TRIM67 TRIM74 TRIM9 TRMT6 TRPS1 TSPAN1 TSPAN11 TSPYL1 TTBK1 TTC12 TTC31 TTLL6 TTPAL TUBA1C TUBB2B TUBG1 TUSC2 TXLNB TXNDC5 UAP1L1 UBA5 UBE2F UBL4A UBR2 UBXN10 UEVLD UFM1 UGDH ULK1 ULK2 UNC80 UQCC5 USH1C USH1G USP16 USP31 USP47 USP6NL UTF1 VAMP3 VASP VAT1L VAX2 VCAM1 VCF2 VENTX VGLL3 VGLL4 VIPR2 VPS37D VPS52 VSIG1 VSIG2 WASHC3 WASHC4 WDFY2 WDHD1 WDR17 WDR31 WDR38 WDR46 WDR97 WFDC6 WNK3 WNT11 WNT8A XCR1 XPA XYLT1 YIPF3 ZBTB12 ZBTB22 ZC3H4 ZC3H7B ZC4H2 ZCCHC2 ZDHHC13 ZDHHC2 ZDHHC3 ZFAND3 ZFP92 ZGPAT ZKSCAN4 ZKSCAN5 ZNF18 ZNF277 ZNF287 ZNF318 ZNF322 ZNF395 ZNF423 ZNF426 ZNF451 ZNF497 ZNF517 ZNF536 ZNF563 ZNF618 ZNF639 ZNF700 ZNF709 ZNF718 ZNF846 ZNF862 ZSCAN1 ZSCAN12 ZSCAN26 ZUP1
